Paper: PMC3565768
Source: Rummagene, which extracts columns of genes from supplementary tables. Genes are given as human symbols even where the study used another organism, and not in the table's order.

Column: tp201295a.nxml--Symbol
Caption: over 8700 MDD cases/controls. The glutamatergic synaptic transmission gene set (GO:0035249) includes 16 genes (**Table 3**)  MDD association results of 16 genes involved in glutamatergic synaptic transmission GO gene setSLC1A4GRID2ADRB2PARK2GRM8CDK5PLATGRIN1UNC13BSHC3CNIH2P2RX1CACNA1AUNC13AGRIN2DNAPB
Genes (16): ADRB2, CACNA1A, CDK5, CNIH2, GRID2, GRIN1, GRIN2D, GRM8, NAPB, P2RX1, PLAT, PRKN, SHC3, SLC1A4, UNC13A, UNC13B
